Paper: PMC4687469
Gene lists read by software from the paper's tables and supplementary files (Rummagene). Names were converted to human gene symbols, whatever the organism studied; row order is not kept.

Column: leu2015130a.nxml--Driver_mutations
Genes (5): CALR, SF3B1, EZH2, JAK2, MPL
